Paper: PMC9950315 (part 1 of 2)
Source: Rummagene, which extracts columns of genes from supplementary tables. Genes are given as human symbols even where the study used another organism, and not in the table's order.

Column: 12672_2023_629_MOESM12_ESM.xlsx-Sheet1-Unnamed_1
Caption: Supplementary file 12 (XLSX 12 KB)
Genes (5): IGSF10 CRMP1 ELF5 HTR3A RPTN

Column: 12672_2023_629_MOESM11_ESM.xlsx-Sheet1-Supplementary_Table_S9; 12672_2023_629_MOESM11_ESM.xlsx-Sheet1-Unnamed_8
Caption: Supplementary file 11 (XLSX 10 KB)
Genes (6): HTR3A PABPN1 ELF5 CRMP1 SERPINB3 RPTN

Column: 12672_2023_629_MOESM8_ESM.xlsx-Sheet1-Unnamed_1
Caption: Supplementary file 8 (XLSX 164 KB)
Genes (915): AP3B2 CLDN8 TNNC2 TCEAL7 EMX2 JPH2 MTARC1 SMYD1 COL3A1 KCNT1 MEF2C FLNC TBL1Y CGB5 MYH15 WNK2 HJV PNLDC1 PADI2 SLC9A4 CNGB1 NOG ISM2 WIF1 ABLIM3 DAPL1 FN1 MORN3 SYNPO2 COL1A1 LRRC17 DSCAM GRID2IP ST8SIA5 SCN3B TRHDE SPEG NUP210 TMEM38A EDN3 RNF183 SPON2 ILDR1 KCNE5 DMRT3 LRRC14B GLB1L2 COL5A2 PRKAA2 COL17A1 NEXN CPNE7 PRSS50 GALNT17 DOC2A RETREG1 VWA5B2 CSPG4 SHD CDA HOXD13 FBP2 SAMD12 WDR72 PGAM2 STAC3 LAMA3 PCLO ADCY2 OGDHL ABRA CPA4 CLDN10 HS3ST4 TNC CCDC60 IGF1 FABP3 CDX2 PEG3 MUC2 SYCP2 PTH2R AFF2 NPR2 GPHA2 DYDC2 LHX1 GARIN5B FKBP6 NEFL TRDN CACNA1S CHRNG ERBB4 BEST3 ADAMTS2 PRUNE2 ANXA13 PCP4L1 MYOG ZNF474 PGPEP1L HOXA9 HHATL CHRDL1 AMH CEACAM16 PODXL2 DIRAS1 ASB5 CTNNA3 DSG1 KCNA6 SLITRK6 CLDN3 F2RL2 UGT1A8 PROC FITM1 SOHLH1 TNNI1 IGFL3 ARSI MYPN FLRT3 LMOD3 BCL2L15 LCN12 NCAM1 KCND2 FHL1 MYH7 PKNOX2 SOHLH2 TFF1 MUC4 TMEM233 MYH8 PPP1R14D PDE2A VIPR2 KCNJ16 CADM3 MYH13 FRMD5 VIT HSPB7 CNNM1 DACT1 CHRNB1 PRKAG3 ACTA1 SORBS1 UGT1A9 LCT CKM KLHL33 ATP1A2 MMP16 PI16 MYOM2 SFRP1 PRDM13 HSPB2 BHMT2 ARPP21 FGF5 ZNF541 PLPP4 NNAT TCAP SULF2 ST8SIA2 SUSD4 RIPPLY2 MYOZ1 HTRA3 LHX2 SGCD RAPSN RIMKLA CFL2 ARL14 C1QTNF7 RXRG SERPINE1 KRT75 SPOCK1 TMEM100 VGLL3 MAGEL2 SFTA2 PLN CDH13 MMRN1 FILIP1 ALDH1A1 SLC2A5 SCARA5 CACNA1B MSC GPLD1 SLC9A2 ADIPOQ POU6F2 SMTNL1 DLK1 FSTL5 COCH SLC8A2 COL25A1 MFAP5 LAMC2 CAV3 SSPN FOXH1 SRPK3 PLXNA4 ACTL8 OXGR1 CHST4 SLC38A4 B3GNT6 CHDH AGR2 KCNH8 PHOSPHO1 POPDC1 HRC SCGB3A1 KLHL41 EEF1A2 BHMT SYNGR3 VWDE TDRD5 PMEPA1 SULT4A1 MRAP2 PPP1R1B FXYD1 SLC29A2 COL5A1 CCDC141 KCNG3 DLX1 ABCA8 RNFT2 CORO6 KCNK3 SLCO1A2 XIRP2 RHOXF1 CSMD1 MYBPC1 LIMS3 NNMT SLC10A4 PRAME SLC30A2 COL12A1 SMPX PPP1R27 MAP1A OPRK1 CAMK2A PDE4DIP FBXO40 NPM2 PLA2G2A PPP1R1A PPP1R3C HOXB13 FAM184B EVA1A CEL POPDC3 EXTL1 F13A1 ITIH3 TMOD4 VCAN ARHGEF26 SOX11 FAM180B MUC21 ISL1 ESRRG GABRR1 ANKRD1 ADH1C TENM2 UCP3 MUC13 SLC8A3 MYL1 SCN5A USH1C AOC3 ADAMTS12 FUT6 KRT8 KIAA0319 ITGA7 MAP7D2 CWH43 PAEP KLHL38 FABP4 AQP7 CPLX2 CYP26C1 GPX2 UGT2A1 SOX2 SYNPO2L MIOX FA2H ATP13A5 FOXD3 MAST1 NOS2 WNT11 MYOD1 MYT1L CYP4X1 HNF4G FAM153A PWWP3B KRT19 VEGFC ABCA13 MYO7B MUSTN1 TOX3 MYOM1 UGT1A6 ANKRD34B SYT1 CHRNA1 CMYA5 ZNF385B GATA4 ASPN SORCS2 PDLIM3 ANKLE1 SNX31 CHRDL2 MYH2 TLCD3B NGF CSRP3 HLF NT5E KY PDE6B KLHL30 ELF3 B3GALT5 QRFPR DOK7 HEPHL1 HTR7 CAVIN4 SLC6A11 UBXN10 BMP3 MPPED1 PCDH7 HOXA4 NRK FBN1 CYP4B1 DDX25 GRIP2 ZFR2 COL10A1 CACNG1 MYB MAGEA11 PCSK4 NEXMIF NR5A1 KLHL31 RRAD SPDEF TRPV6 TMPRSS11A MSMB ADAMTS15 SFRP2 GPD1 KCNA7 CTRB2 MRAS RBFOX1 KRT24 TPM1 CDH20 ACHE SHH SPRR3 KBTBD12 LRRN4CL RIPPLY3 STAC MMP13 CAPN6 PLP1 GABRP CDSN NES CSMD2 MEGF10 ANGPTL7 COL4A3 VGLL2 IGDCC4 FOXJ1 CYP4F12 SYNC CYP4F3 COL1A2 HMX2 FGF9 ATP1B4 TTN FAM13C MYF6 S100A1 THBS4 NTRK2 CASQ2 ARFGEF3 HAPLN2 TLX2 PEBP4 MICAL2 LPO CRYAB CES3 KEL MYOZ2 LCE3E KLK8 FSTL3 FHL5 ANO5 DEFB103B ADH7 CCDC154 NRTN GDA BPIFA1 WNK3 CBS SEMA3C TF LIM2 CCL21 GSTA2 ALDH3A1 MMP1 GOLT1A CMA1 ADGRF1 RGS4 MYBPC2 MAPT ZFPM2 TMC4 CAPN14 MYL3 FAM3B ABCC9 PLEKHG4 CYP26B1 ZG16B MEOX2 LTF SPIRE2 CYP26A1 ALPK3 NOXA1 ALX1 CAPN13 MYO18B MUC17 ART3 SRPX ATP2A1 P2RX6 TSPAN2 ACTN3 SH3BGR BICC1 CLGN HECW1 CYP4Z1 NSUN7 TNNT2 SPACA4 GPC6 RCAN2 ZNF695 LMOD2 SCG2 CASQ1 MFSD6L CILP SLC5A5 MGST1 ABLIM2 TRIM74 SHANK2 TMPRSS11B HOXA5 SPTB HSPA12A NPW TCN1 AGT CHI3L1 KLHL40 MYL2 SLC16A2 MXRA5 KISS1R GPR143 CRB1 ASB12 THBS1 VSIG2 ANGPTL1 TMPRSS2 COL11A1 GDPD2 ACBD7 HSPB3 DUSP26 MLLT11 COBL ALOX15 POU4F1 CYP2F1 CHRNA4 NIPAL4 EYA2 KRTDAP PIGR TFR2 MMP2 MSGN1 CHST9 CLIC5 DYSF CXCR1 MYH3 CRYM KLK7 HOXA7 CDH2 DLX6 SLC1A7 PRR15L ADAMTS16 PLCH1 VTCN1 CLMP AMTN RBM11 SYT6 STOX1 PCDHGA12 GPR63 CHGB SMC1B ARHGAP36 TBX15 TJP3 SOX21 APOD EBF2 IRS4 SHISA2 MMP3 OCA2 PHKG1 COX6A2 SLN ANKRD2 PGM5 ZYG11A GABRA5 TAC3 KRT1 RET FIGN AKAP6 CAP2 RBM24 COX7A1 CHRND ITIH4 ABI3BP MN1 SPRR2G DIO3 CAMK2B DRP2 INHBA KLHL4 ZBTB16 TMEM145 TAC4 BMP7 PLAC8 SGCG USP2 BEX2 OTX2 PGR DDN DTNA TH EGF MYO3A MYADML2 ADPRHL1 PKIA HOXB9 CXCL17 ENTPD8 MMP10 TMT1B NAV3 GPR149 PYGM PROM1 SLC44A4 SLC22A3 ADH1B FREM2 ENPP5 POSTN MT1A MYLK2 FOXC2 ADGRB3 CKMT2 TGFBI CASKIN1 SYT2 KANK4 KASH5 PRSS23 IP6K3 GFRA1 COL22A1 MYH1 SMPDL3B ELAPOR1 C1QTNF6 PNCK KCNMA1 SCN4A RPRM IRX6 SCN2B SLC36A2 UNC45B LRRN1 RAMP1 NKX2-3 L1CAM SUSD5 CARNS1 ENO3 TNNT1 KRT2 TLL1 TRIM72 FAM3D SLCO5A1 LRRC2 MB FOXA3 LAMA2 ZIC5 INA DOK5 GSDMA TMOD1 GLYATL2 TMC5 WNT7A ACTC1 PTX4 ARX PRKG1 MYOT SCN7A PNLIPRP3 CCSER1 RELN GCNT3 SLC16A9 PAK5 MYLK3 COL24A1 WDR49 GSTA3 TTC23L KRT7 MAMDC2 ZIC2 NEB SPDYC UPK1B ATP4A ERN2 PITX3 MYBPH THBS2 ANKRD23 SHISA4 SLC6A2 NRAP SP9 FLRT2 MYO5C PLPP7 ATP13A4 SLC34A2 CCDC78 ELF5 KLK5 PTPRN FEZF1 KCNJ12 TRIM54 DBX2 FAP MUC5B DMRTA2 TNNT3 STMN2 LRRC39 CCDC38 LIPC KCNB1 HMSD ZNF385D CFTR DNAJB13 DCLK1 RPL3L SRL CAPN9 GCGR TRIM63 AMPH HHLA2 KRT14 IGFN1 MUC1 KLHL34 SACK1E CACNG6 ZNF469 DISP2 MYL4 PRSS21 ELMOD1 MYL11 SCT CACNB1 RND2 CALHM1 AMPD1 GCNT2 EREG CTAG2 AADAC PRR18 TIMP4 FSD2 YBX2 SLC60A1 LDB3 SPTLC3 RYR1 SLC16A11 CCNA1 DLGAP1 WFDC2 CDH15 MUSK CA3 PCDH9 TCP11 AQP5 SMOC1 PSCA BIN1 KIRREL1 KRT13 APOBEC2 IGFL1 IGFL2 AMIGO2 LGALS4 TIMP3 ANK2 HSPB8 EYA4 GOLGA7B BTNL9 SLC6A20 ODAM CLCA4 STATH SYPL2 AGBL1 CEACAM5 DPF3 MYOZ3 DDIT4L LIMCH1 NTS SCN1B RANBP17 CP GREM1 ANK1 AGR3 CCBE1 SLC24A2 L3MBTL4 APCDD1L HAND2 LCE3D CEACAM7 PI15 XIRP1 DNAH11 AGTR1 FOXA1 DSC1 FNDC5 FOLR3 CASP14 MYH6 KRT20 NOXO1 PRRT4 MYOM3 SGCA TPM2 SLC13A2 CBLN2 CSDC2 GPR88 GSTA1 UGT1A7 SMTNL2 PDK4 CTAG1B TRIM55 SLITRK4 TEX15 KISS1 SCGB1A1 JSRP1 UGT8 TNFRSF13C TXLNB CAV1 AJAP1 SLC26A9 PVALB EPHX3 SLC38A5 HSPB6 STAG3 ENAM COL4A6 GLS2 CCDC160 ACTN2 ZNF157 TNN SHISAL1 LGI1 NMRK2 CR2 MUC20 DES GDF15 CGB8 TNNI2 PLS1 LBP BCAN AMN KCNJ5 BPIFB2 MMP11 PCDHGC5 TNNC1 ITGB1BP2 CAPN3 PRG4

Column: 12672_2023_629_MOESM8_ESM.xlsx-Sheet1-Unnamed_4
Caption: Supplementary file 8 (XLSX 164 KB)
Genes (1382): EMX1 PRUNE2 ITGB6 LMOD3 KLK12 CLDN18 HAP1 MYH8 CLEC2B CAPN13 ESR1 TRDN ALDH5A1 LCE2C TSPAN1 CYB5R1 TSPAN7 DNAH11 USP2 FOLH1 MAMDC2 CYB5A FLRT3 TUSC3 PLAG1 FOXJ1 ATP1A2 FAM184B LCE1E GDA SUSD4 RAB3B CXCR3 UGT1A1 GJB6 PDE3B SPDEF MOBP ACADSB CCDC68 SNX31 PRB1 DUXA SCN2A XIRP1 STXBP5L GSTA1 ATRNL1 RAC3 LCE3A PDCD1LG2 TEX15 LCE6A TAS1R1 NPTXR P2RY13 ARPP21 GZMH SLC16A11 NOX5 CCDC141 MYOG PAGE2B PRR4 ST6GALNAC1 VWDE ALDH3A1 RANBP17 RASSF9 HPN TNNC2 DMBT1 CPA2 CAPN14 PRSS23 MSLN HKDC1 C1QA MYL3 PLEKHG6 PANX2 CALHM1 SPIRE2 TRIML2 TRIM63 LRRC4 MAGEA4 GPR39 CENPV GDF15 S100A8 PKIA HTR7 TNIP3 VGLL2 CHRNA1 INHBA STOML3 IDO1 MYL1 GATA4 RPS6KA6 CHRNG NTS DNAH3 FYB1 MYPN TFF3 KHK SBK1 GSTA3 ZYG11A SLC30A3 L3MBTL4 TH MMP13 MSMB AQP3 SGCA PLA2G10 SCAND3 NXPH2 SLC34A2 LGALS2 PRLR DES PDZK1IP1 TOX3 FETUB CTNNA3 KRT75 PRR18 APOBEC2 LCE3E ENTPD8 CYP4F2 LGSN CYP26C1 POMC ADCY10 PDPN MICAL2 TRIM55 SOX21 GSTM3 SLC5A5 ITK ERN2 TTC28 SAA1 PTPRQ TET1 GADL1 SLIT2 CLCNKA FGF21 EMILIN3 SLC6A8 CACNG1 ABCC1 P2RX6 CDH15 GAST SLITRK1 MYOD1 TSPAN2 GPRC5D PEBP4 BDNF VIL1 MUSTN1 BCO1 UTY SPP1 ANTXR2 PROM1 ZNF474 RNF183 DMTN ZNF385B LHX3 MAGED4B GARIN5B FXYD2 PCYT1B CST6 TAS1R3 ZNF711 COLEC11 HS3ST5 PRR15 CGREF1 CALB1 TMTC1 CAVIN4 TNFRSF9 SORCS3 PLAAT3 TFR2 HS3ST6 DSG4 MYBPC2 CTF1 ISYNA1 ABCC3 CPLX3 MAGEA2 CCSER1 PRSS21 LONRF2 OCA2 ALOX15 CCL20 TRIM58 CAPN8 TMEM139 SCN4A B4GALNT3 IFI6 LRRC39 PTH2R RASL11A MIOX PNCK SCGB3A1 NRAP HOXC11 CYP2A6 SLC44A4 SYN2 LCE2A COL16A1 NOTUM ADRA2B GPR37L1 CD74 CADM4 ZNF883 CA3 ZBTB7C HBE1 MUC13 CNKSR2 ANXA10 TTN TMC4 TRIM17 PRKAG3 DMRT3 GCGR BMP7 CSAG1 CDH26 GABRA5 RRAD SYT1 CTRB2 IGSF11 TRPV6 LHX1 KLHL41 PCDH7 DEFB4A PDIA2 SLC9A4 NEUROD2 NGB GPR143 IVD TBX15 RDH16 IL21R SLC30A2 CLMP LIPC GCHFR MEST CXCL11 GATA3 LCE2D BASP1 SLC5A8 SMPX GLI1 SERPINB7 NKD2 KCNMB2 SMYD1 RIMS3 HS3ST3A1 NEU4 TF ELAVL2 PLA2G4E SAMD5 NR0B1 CEL LTF NAV2 CLCN2 MPPED1 LIN28B DNALI1 CASP14 YIPF7 BCHE KRT1 DMD SYPL2 SLC9A2 RAC2 PSAT1 JAKMIP3 NRXN3 MAGEA6 KIF1A CACNA1S OGDHL ELF3 MSGN1 PHYHIP GALNT13 SLAMF7 KRT37 IL7R GPLD1 MYH11 LPAR3 SLC9A3 SIGLEC1 HHATL TMEM151B F2 KRTCAP3 KLHL23 SLC6A4 MUC16 USH1C SOWAHB SLC4A9 IFI44L ALOX12 PPP1R1A PCSK9 RNF208 SLC25A27 DIO3 NELL1 MAGEA9B PLCH1 DIPK1C PLAC8 CPLX2 SCGB1A1 SYT2 DPYD NEFM NPW SESN3 BEX5 COL17A1 MEF2C GARIN1B UCHL1 DNAH2 L1CAM COLGALT2 ELAPOR1 ULBP1 SPRR2G ERC2 VAX2 KRT4 GUCA1C MYH7 CLDN8 CAPN6 IL33 TBX6 IL20RB GRIK2 LCN1 ADH1C BCAN BSND IGFBP2 THBD NRN1 MMP3 NR5A1 UPK3BL1 ANXA13 CAPN9 SLC5A11 BAIAP3 FOXH1 GAL3ST2 GBP1 KCNJ16 ZBTB8B HOXB8 TRIM69 BEAN1 DSCAM SACK1E PRAP1 PLLP CALHM6 CCDC154 FAM3B CYP2S1 CPNE6 KLHDC9 CACNA2D3 TDRD10 ALDOC MYH2 CPA4 FAM3D IL24 PHKG1 ITIH4 SLC8A2 SLC16A14 ASPNAT TRPM3 HEPHL1 IFNG HLA-DQB2 IGFL2 PPM1H FOXE1 CNTN5 AMPD1 INHBE DNAJC22 TGFBR3 LTK TRHDE TCAP NGF TNFSF13B ABLIM3 DPF3 NMRK2 KCNA7 BRDT PNLIPRP3 MCF2L PLD4 CRISPLD1 KCNF1 AMN UGT1A6 SMOC1 NKX2-2 FOXA1 B3GNT6 KCNJ4 B4GALNT4 EPHA7 GLB1L2 KRT71 MAGED4 HYDIN KIAA0319 MYH4 AKR1C1 GCLC DCC KRT13 ODC1 KLHDC8A RFTN1 KCNK2 SLC27A2 VCX3A SST HYAL4 FIGN CA2 CYP26A1 WNT2B ICAM4 TCHH CMYA5 OTX2 SSTR5 MUC17 MLF1 KLK5 TNFRSF6B DPYSL4 CES3 STOX1 IFIT3 TAC3 FAS CSPG4 PAX5 SLC7A4 ELFN1 DHRS7C CARMIL3 MPPED2 PRPH HOXB3 EREG MYOT FRAS1 CP ACTC1 ASB15 RGS6 GLS2 SIRPG TTLL11 ITGA3 GABRB3 AS3MT AZGP1 TNNC1 LILRA4 TMEM45B AKR1C2 GABRG3 KRT84 SLC29A4 LGALS4 WFDC2 CHDH S100A7 KCNH1 SCUBE3 ANO4 NAALADL2 NMUR2 MLC1 DIO1 OSR1 NTF3 PXYLP1 HLF GFRA3 KANK4 CKM PPP1R27 S100A9 GPX2 IGF2BP3 CHRND DNAJB13 CYP2F1 STAC3 SOX30 GALR2 ELFN2 MSI1 CLDN19 C1QTNF12 KLRG2 CAV3 SNTN CXCR6 FGF19 CES5A MTARC1 FABP5 CHL1 CAPN3 PGAP1 CPNE7 AGR2 MYO7B ANGPTL7 GRID2IP CYP4F11 CACNA1B JAKMIP2 RAET1G PPP1R3A FGFBP3 TEKT2 PAK5 MAFB RPH3AL MYL2 LMOD2 SLC16A9 SLC27A5 ZNF683 NOS1AP CTLA4 GPR149 BIN1 NPM2 AADAT PCSK5 KRT77 SYNGR4 CYP1A1 MORN3 CNGB1 EPB41L1 PPP1R1C ATP13A4 DDIT4L LZTS3 NOS1 KY ZFP57 PIP5K1B ZFR2 MYOM1 PLCE1 ZIC5 HAPLN2 PTGS1 ATP4A AKR7A3 MSI2 SLC5A12 CCL26 TRPV4 CEACAM5 LCT CCDC78 PLEKHG4 SHH CPVL SYTL5 LCE1C RAPGEFL1 TMPRSS2 XAF1 CC2D2A GPC3 ELF5 FADS2 FUT7 KLHL13 COL19A1 GLI2 BEST3 TMEM229B CALHM3 PSCA PGLYRP4 FBXL13 GPR171 HOXA4 MAB21L2 ATP6V1B1 TBX5 SMCP LCN12 PHYHD1 IFI44 CLDN6 FEZF1 SACK1A TNNI1 PLS1 CDKL2 OASL CD8B CPA6 BTBD16 NIPAL4 ZDHHC11 PRSS3 THSD1 CCDC74A TUSC1 HTR3A FGF13 PRSS50 PTCH1 CBS SLC29A2 MCOLN3 RAB6B TIMP3 MT1E NQO1 SLC35G1 IL12B CILK1 LRRC2 GSTA4 TXNRD1 RBP7 MYH14 NTRK2 CRACR2B LIPH AGR3 JPH2 MT1M CASQ1 SLN CLEC7A NDRG4 KRT20 GPR63 GRB14 NKX1-2 HHLA2 ZNF793 S100B ZG16B KRT10 ABO TMEM158 SLC13A2 MUC4 GCNT3 SFTA2 FZD7 FITM1 ARK2C CYP27B1 HNF4G ABHD12B PCP4L1 FN3K RIMKLA CHGA CFAP92 STK32B HRC ARHGAP44 IGF2BP1 MYOZ1 SLC13A4 PFN2 AKR1C3 ARFGEF3 ABCA13 COX6A2 MUC5B PYGM COCH CXCL10 POLR2J3 PLA2G4A CD2 ZDHHC2 EIF1AY ADRA1B IL12RB1 TAC4 SERPINA9 FGF5 SLC22A3 THBS4 TMEM92 SAMD9L CLEC2L SIGLEC11 KRT6C MYOZ2 FGF12 PAH IL12RB2 CPA1 ATP13A5 ZIC1 CGB5 SERPINI1 SULF2 XIRP2 SLC15A2 KRT14 ME1 CD1B KRT34 HOXB4 ADAD2 HOXB2 FAM181A LCE3D HGFAC AKR1B10 DLEC1 PIR LIM2 SOX13 PTX4 GJB1 ABRA HJV NECAB2 TRIM22 LAG3 NBEA BMP2 BPIFB2 MLXIPL GNLY FAM178B SLC6A17 ETNK2 ZNF695 PTPRS UGT8 IRF7 TMPRSS4 WFIKKN2 PCSK4 CCBE1 CEBPE RBM11 MYL4 PCDHGC5 MAGEA3 NHLH2 OXGR1 CCK ABCC5 EGF DYNC1I1 CDSN NWD2 CLDN20 GRIN1 HRG ARHGAP8 CGN HSPB7 OSGIN1 FIBCD1 ADH7 MYL11 UNC45B UGDH CASKIN1 EVA1A CCL21 NLRP3 KCNQ5 CILP2 DCAF12L2 S100A7A NSUN7 ORM1 LMAN1L RSPH14 TMEM116 LRP1B CHRM3 PKD1L2 HIF3A SLC8A3 ANO3 C1QC PLEKHG4B SLC22A11 FBN3 WDR38 SYT14 SLC13A5 MYLK2 REEP1 BPIFC DLX6 FCMR CHI3L2 PCDH19 KCNG3 SLCO4C1 CA8 SOSTDC1 SAMD3 ARL14 LEF1 RNASE10 PRDM8 ATP1B4 PPP1R14D AJAP1 CXCL17 ADAM23 MEP1A ADAMTS15 ADGRL3 HLA-F HOGA1 CLDN3 SPRR3 KLK14 PRR15L DMRT2 MYO5C CXCL9 LCE3C APOL3 CEACAM6 SHD DAPL1 CSMD1 GALNT12 CRMP1 NALF2 DGKI CES1 CACNG6 GPR160 KIF12 POU6F2 UBASH3A MYOM3 EFHB DEFB103B FBN2 KLHL30 SULT1A2 ZFY DBNDD1 IGFN1 TDRD1 GRM4 NPAS1 ABCG5 SERPINB11 CHST9 ANKLE1 CHST6 GSTA2 MAP3K19 TBL1X TMEM35A SIRPA DUSP26 GBP5 PADI3 UGT1A8 CHODL RNFT2 DMRTA2 AQP5 BIK CYP4F3 MYBPH CHST7 PRKX ANGPTL1 HEY1 SCNN1A LHFPL4 SORCS2 PYCR1 FBXO40 RET HP SAMD12 DIRAS2 SLC6A3 TMEM45A GABRR1 HOXA9 DISP2 ISM2 KCNJ15 PDZD2 GSR XDH CGB8 WNT7A ASB9 RBP4 FOXC2 WDR49 MRAP2 MUC2 OOEP SH3BGRL2 CHGB LPO MYBPC1 KCNMB3 PPP1R1B MB FAM153A ASIC4 SOST DEUP1 LCE2B NT5C1A NEXN RBFOX1 DUSP4 NOG CHST4 SPDYC IL22RA2 KRT85 GPR88 PHACTR3 PCSK1N DLGAP1 RCOR2 PSG5 IFNE RPRM SH3TC2 GJB7 COL22A1 CLXN GLYATL2 SERPINB4 CRYBB3 TGFBI RPTN BST2 RAB15 ACTBL2 FOXA3 CLDN7 NEFL DNAH9 CYP27C1 BATF2 PLK2 PLA2G2F KCNE3 CASQ2 TRIM2 EFCAB10 PIP PRB3 CRYM ANKRD1 PIPOX GBP4 C4BPA TMOD4 FOLR1 ABAT PRDM13 CNNM1 KRT19 ST3GAL5 HOXA7 AFF2 UROC1 LGI3 KCNS3 DGKE TPRG1 FOLR3 CMTM5 RND2 GRK7 KRT73 CNTNAP2 SNPH LDB3 WDR72 EPS8 GRIP2 PPP1R3G KLHL33 GSDMA KRT2 VEGFC SPTLC3 FSTL5 TGM3 PPP1R9A PAEP TMC5 ADRB2 PLCB4 SOX2 KRT74 FLRT2 INA SP9 CD207 ILDR1 CEACAM16 CRTAM AK7 KRT8 ADCY5 SEMA3E ARSI PODXL2 FGFR2 ARHGEF26 SIM1 NMNAT3 PNLDC1 C1QB RGS9BP NCAM1 CCDC136 SOX5 ARTN MYF6 VWA5B2 FLVCR1 MYO3A CD274 AADAC KYNU STATH CCL15 JAKMIP1 MYH6 PNPLA3 ACTN2 SMTNL2 ITPKA SLC7A11 UMODL1 AMTN MAST1 MAGEA12 NAP1L2 LRFN1 PLAAT5 ASB5 DSG1 DGKB COL21A1 RIPPLY2 ALDH1A1 PIGR TNFSF18 SIX4 LRRN1 MT2A NUDT10 FABP4 UPK1B MUSK ADIPOQ PLEK2 ZNF229 GPR83 KBTBD12 POU3F1 EMX2 DGAT2 POU4F1 MUC20 CDA KLHL40 TNNT3 NPSR1 PLA2G4D SLC6A11 CYP39A1 GABRG2 COL25A1 ZNF556 LAMB4 ANKRD23 IFIT1 TMPRSS11A CHRM5 HIVEP3 EPCAM SYT17 DLK1 CABYR AKAP6 ZBP1 MMP28 BRSK2 CIITA LGR6 CHP2 TCEAL2 TCF15 NXPE2 ACTA1 OCLN SLAMF9 MUC6 RASGRF1 TENT5B STEAP4 SLC6A12 SLC26A5 KCNH8 FUT6 PKHD1 SLC22A1 TBX4 OTX1 DUSP9 FAM117B TFF1 VPS37D LYPD2 SCN9A IRS4 CRCT1 CFTR RHBDL1 EPGN SMTNL1 BHMT CAMK2A TLCD3B UPK3B SFRP1 CCL5 TSGA10IP SLC60A1 BEX2 CDH8 BMP3 ASB2 ATP2A1 MFSD6L EVPLL FOXD3 FSD2 HSPA2 TRPM5 HCAR1 PEG10 KRT16 ENO3 QRFPR CHRM1 ASB10 SLAIN1 NPC1L1 IRGM GOLGA7B FSTL4 P2RY12 SOHLH1 PTGER1 MYB SLC28A3 FRMPD1 THSD7B MGST1 UGT1A9 EPHX3 TNNT1 TSPAN10 FOXL1 GSTM2 SMC1B DOC2A FTCD ADAMTS20 SLC36A2 MOB3B AGBL1 MAF AIM2 CD8A C1QTNF2 AADACL2 TLL1 LCN2 MED12L RSAD2 ISG15 SYT5 SPINK6 GSTM1 FGFBP2 CD1A SHISAL1 ASCL1 PRAME PADI2 KDM5D WIF1 FREM2 DNAI3 TSPAN18 DPP10 CYP2C18 GAL SCT SLCO1A2 EPSTI1 ALPP PCDHB6 PLAAT1 EPHX1 KIAA1549 GRIN2A UGT1A7 GPR68 PRRT4 ELMOD1 CCR10 IFIT2 VSIG2 NFE2 MYH13 LGALS9B ODAD3 OR7A5 CYP2W1 OTOP3 NKAIN2 PCLO FKBP6 DGKG CWH43 FOXI3 CLU GCNT2 LDLRAD1 FOXP2 CCDC74B SGCG LYPD5 PDE4C ZNF280A UGT1A10 CATSPERT GGT6 SYNPO2 FA2H MYH3 ESPNL FAM90A1 CKMT2 TLR3 NUDT11 CSRP3 ACSS1 MANSC1 PLPPR1 TPPP SCGB2A1 PTPRT RYR3 CSMD3 TYMP FASLG ITLN1 PARD6A PIWIL2 ICOS BPIFA1 GJB2 CCNJL NRCAM RP1 VTCN1 SEMA3D ONECUT1 KCNK10 MYH1 SOX1 PSORS1C1 CXCR1 ASCL2 KRT7 DDC GPRC5B TDRD5 SLC4A11 ADM2 RSPH6A KRT6B DMRT1 WNK2 CDH20 ART3 GSTM4 IL20 DNAH5 OTOP2 TNNI2 GCOM1 MAPK10 SYBU
